Source: Rummagene, which extracts columns of genes from supplementary tables. Genes are given as human symbols even where the study used another organism, and not in the table's order.

Genes (1009): AAAS, ABCA1, ABCA12, ABCB6, ABCC4, ABCD4, ABCG2, ABHD15, ABHD2, ABLIM1, ABTB2, ACAD8, ACAD9, ACOX3, ACSL1, ACTA2, ACYP2, ADAM23, ADAMTS5, ADAMTSL4, ADGRA2, ADRB3, AFG2A, AFMID, AGA, AGAP1, AGPAT5, AGTPBP1, AGTRAP, AHI1, AK3, ALKBH2, AMPD2, AMPH, AMZ2, ANGPT2, ANK1, ANKRA2, ANKRD1, ANKRD13D, ANKS1B, ANO3, ANXA4, APLP1, APOBEC1, APOBEC3H, APPL1, AQP3, ARAP2, ARFGAP3, ARHGAP23, ARHGAP24, ARHGAP35, ARHGAP42, ARHGEF19, ARL13B, ARL6IP1, ARLN, ARMCX3, ARRB1, ARRDC4, ARSA, ASAP3, ASCC3, ASCL2, ASPN, ASTN2, ATG9B, ATP13A2, ATP6AP2, ATXN3, AZIN2, B4GALNT1, B4GALT6, BACE1, BAK1, BBS12, BBS9, BCDIN3D, BCL10, BCL2L12, BCL3, BCLAF3, BET1L, BHLHE40, BLVRB, BMAL2, BOP1, BRIX1, BRMS1L, BSCL2, BUD13, C19orf12, C1orf174, C4orf46, C5orf34, CA12, CA5B, CABYR, CAD, CALHM2, CAPN1, CARHSP1, CARS2, CASK, CASP3, CAVIN2, CBARP, CBR3, CBY1, CCBE1, CCDC102A, CCDC12, CCDC138, CCDC150, CCDC50, CCDC77, CCDC85C, CCDC86, CCDC88A, CCDC90B, CCHCR1, CCN2, CCN5, CCND1, CCNF, CCNG2, CCNK, CCNY, CCP110, CCT5, CD151, CD320, CD80, CDA, CDC14B, CDC25A, CDC27, CDC37L1, CDC42EP3, CDC42SE1, CDC50A, CDCA4, CDCP1, CDH10, CDK18, CDKN2C, CEL, CELF5, CEMIP2, CENPM, CENPT, CENPV, CEP126, CEP295, CEP68, CEP85L, CFAP119, CFAP251, CGREF1, CHCHD5, CHEK2, CHN1, CHRAC1, CHRNA5, CHST2, CITED2, CKAP2, CKLF, CKS1B, CLCA2, CLDN1, CLN6, CLP1, CLPB, CLSTN3, CMBL, CMC2, CMSS1, CNBD2, CNOT6, CNTRL, COL3A1, COL4A5, COLGALT1, COMMD3, COQ2, COQ8A, CPE, CPNE2, CPNE3, CPPED1, CPT1C, CPZ, CREBRF, CRISPLD2, CRYBG1, CST3, CTC1, CTNNAL1, CUL7, CWF19L1, CYB561A3, CYGB, CYP27A1, CYP2U1, CYP4F3, CYRIA, CYYR1, DACT1, DALRD3, DAXX, DBP, DCBLD1, DCK, DCLK1, DCLRE1A, DCLRE1B, DCP1B, DDB2, DDIAS, DDIT4L, DDX39A, DDX56, DEF6, DENND4A, DFFB, DHRS3, DIS3L, DLL1, DNA2, DNAI3, DNAJB1, DNAJC21, DNAJC9, DORIP1, DPYD, DPYSL4, DQX1, DRC9, DSE, DUSP11, DUSP15, DUSP22, E2F1, E2F7, EBI3, EEIG1, EEIG2, EFNA5, EFS, EHBP1, EHD4, EIF2AK4, EIF2B3, EIF4EBP1, ELF3, EMD, EML2, ENG, ENO2, EPAS1, EPHA4, EPHB3, EPHB4, EPM2AIP1, ERO1B, ESYT2, EXOC2, EXOC3L4, EXOC4, EXOSC9, EXPH5, F8, FAABTP, FADS1, FADS3, FAF1, FAH, FAM110A, FAM124A, FAM13A, FAM13C, FAM161A, FAM20C, FAM216A, FAM53B, FANCC, FANCE, FANCG, FBN2, FBXL20, FBXO22, FBXO32, FBXO34, FBXO44, FBXW9, FCHO2, FGFBP3, FHIP1B, FHL2, FKBPL, FLRT2, FLT4, FLYWCH1, FNDC10, FNDC4, FOXO3, FOXO4, FOXRED2, FRMD4A, FRRS1, FSCN1, FTSJ1, FXYD3, GABPB1, GADD45A, GAL, GALNT11, GALNT5, GAMT, GAREM1, GART, GBE1, GCC2, GCDH, GEMIN4, GFER, GGH, GINS3, GJB3, GLIPR2, GLRX5, GM2A, GNAL, GNB1L, GPAT3, GPCPD1, GPD1L, GPN3, GPR155, GPR19, GPSM2, GPX8, GRAMD2B, GRIA3, GRIN2C, GSDME, GSN, GTF2B, GTF3A, GTF3C1, GTPBP3, GTSE1, GUF1, GUSB, H1-4, H2AJ, H2BC7, H4C4, HACD2, HAUS2, HAUS8, HEY2, HHAT, HHEX, HIPK3, HIRIP3, HLTF, HMG20B, HMGB3, HMGCLL1, HNRNPA0, HNRNPF, HOATZ, HOMER3, HPCAL1, HPRT1, HS1BP3, HSD17B11, HSD17B7, HSPA1A, HSPA4L, HYAL1, ICMT, ID1, ID3, IER3, IFFO1, IFI35, IFT20, IFT27, IGF1R, IGFBP4, IGFBP7, IGSF9B, IKBKE, IL13RA1, IL15, IL1RN, IL4R, INF2, ING4, INPP5D, IRF1, ISCU, ISG15, ITGA2B, ITGB4, ITIH5, ITM2A, ITPKA, JADE1, JAG1, JAG2, JCAD, JMY, JPH2, JPH3, KAT2B, KBTBD11, KCNJ15, KCNJ4, KCNK6, KCNS3, KDM4B, KHSRP, KIAA1671, KIF13A, KIF15, KIF18B, KIF26A, KIFC3, KITLG, KLHDC1, KLHDC2, KLHDC4, KLHL22, KLHL24, KLHL26, KLHL42, KLHL7, KLHL8, KRT15, KRT17, KYAT1, L3HYPDH, LAMP3, LANCL1, LCLAT1, LDHB, LDLRAP1, LGALS8, LGR4, LIMA1, LIMCH1, LIN52, LMNA, LPIN1, LRATD2, LRCH2, LRP1, LRRC3, LRRC45, LRRC57, LRRCC1, LSM5, LTBP3, LURAP1L, LYNX1, LZIC, MAB21L3, MAF, MAGEH1, MAK16, MAMDC4, MAN1A1, MANBA, MAOA, MAP3K20, MAP3K6, MAP3K9, MAPK11, MAPK9, MAPKAPK3, MARCHF8, MATN4, MAZ, MBNL2, MCAM, MCC, MCEE, MCM7, MCUB, MCUR1, MDFIC, MED30, MEST, METTL4, METTL6, METTL8, MEX3B, MGMT, MICAL1, MIIP, MINDY3, MIX23, MLEC, MLKL, MMD, MND1, MON2, MORC4, MOSPD1, MPP7, MR1, MRAS, MRPL49, MRPS2, MRPS34, MRTO4, MSH2, MSH6, MSRB1, MTARC1, MTARC2, MTERF3, MTFP1, MTHFD1, MTURN, MYBL1, MYO19, MYO6, NAA40, NAA80, NADSYN1, NARS2, NAT9, NAV2, NDRG1, NDUFAF8, NEDD1, NEDD9, NEK3, NES, NET1, NETO2, NEU1, NEXMIF, NFATC4, NFYB, NICN1, NIF3L1, NIFK, NIPAL1, NIPAL3, NLN, NLRC5, NLRX1, NME4, NMU, NOC3L, NOL9, NOP16, NOPCHAP1, NOTCH3, NPTX1, NR2C2AP, NRARP, NRP1, NRP2, NRXN3, NSG1, NSMAF, NSUN7, NT5DC1, NTHL1, NTPCR, NUAK1, NUCKS1, NUDCD2, NUFIP1, NUP43, NUPR1, NYNRIN, OBSL1, ODF2, OPTN, ORAI2, ORC3, OSBPL10, OSBPL3, OSBPL6, OSR1, OXNAD1, P2RX6, P4HA2, PABIR2, PADI4, PAFAH2, PAG1, PAK1IP1, PANK1, PANX1, PAPPA, PAQR4, PAQR7, PARP14, PASK, PCBP4, PCGF6, PCMTD1, PCMTD2, PCSK6, PDE4C, PDE5A, PDRG1, PDXK, PER3, PEX1, PFN2, PGAM5, PGAP1, PHLDB3, PHPT1, PHYH, PI4K2A, PIERCE1, PIGK, PIK3IP1, PITPNM2, PKN3, PLA2G15, PLAT, PLCD1, PLCL2, PLEK2, PLEKHA1, PLEKHA7, PLEKHF1, PLEKHM1, PLK3, PLOD2, PLPBP, PLPP1, PLXDC2, PLXNB3, PM20D1, PMM1, PNPO, PNPT1, PODNL1, POGLUT3, POLE3, POLH, POLK, POLR1E, POLR3K, POLRMT, POMGNT2, POMT2, POP7, PORCN, PPARD, PPFIBP1, PPIL3, PPM1J, PPP1R14A, PPP1R35, PPP1R36, PPP2R2C, PPP2R5B, PPP2R5D, PPP4R3A, PPP5C, PRDM1, PREPL, PRICKLE2, PRKAA2, PRKAB1, PRKAB2, PRKDC, PRKX, PRPF4, PRPS2, PRPSAP2, PRRG1, PSMB8, PSRC1, PSTPIP2, PTAFR, PTBP1, PTBP3, PTK2, PTP4A2, PTP4A3, PTPDC1, PTPN14, PTPRB, PYGL, QPCTL, RAB15, RAB27A, RAB33B, RAB42, RABGGTA, RAD1, RAD51C, RAD51D, RAD9A, RALGAPB, RAP2A, RASAL1, RASGRP1, RASSF1, RASSF2, RASSF4, RB1, RBBP8, RBM41, RBM43, RDH10, RDM1, RETREG1, RFC3, RFK, RFX5, RGL1, RGS20, RHBDF1, RHBDL2, RHBDL3, RHNO1, RHOC, RIGI, RIOK3, RMI1, RNASEH2A, RND3, RNF138, RNF169, RNF181, RNF19B, RNF2, RNF41, ROBO3, RP2, RPRM, RPUSD2, RRM2, RRM2B, RRP36, RSRP1, RTKN, RTKN2, RTL5, RTN4IP1, RXYLT1, S100A6, SACK1D, SACS, SAMD12, SARS1, SAT2, SAXO6, SBSN, SC5D, SCAP, SCARB2, SCMH1, SCN1B, SDHAF1, SDSL, SEC14L5, SEC22C, SEMA3B, SERPINB5, SESN1, SESN3, SFMBT1, SGSM2, SGTB, SH2B2, SH2D3C, SH3BGRL2, SH3BGRL3, SH3RF2, SH3YL1, SHC4, SHFL, SIAE, SKIC8, SLC10A3, SLC12A8, SLC19A2, SLC25A15, SLC25A19, SLC25A40, SLC25A45, SLC27A3, SLC2A9, SLC30A1, SLC35F2, SLC37A2, SLC39A14, SLC44A5, SLC46A3, SLC5A6, SLC66A3, SLC7A6, SLC7A8, SMPD4, SMTN, SNAI2, SNAI3, SNCG, SNN, SNRNP40, SNRPD1, SNX16, SOCS4, SORD, SP4, SP6, SPATA18, SPATA7, SPATS2L, SPC25, SPECC1, SPR, SPTSSA, SRGAP3, SRPX, SRR, SS18L2, SSBP3, SSX2IP, ST3GAL4, ST6GALNAC4, STARD4, STAT2, STAT3, STAU2, STEAP2, STING1, STK36, STOM, STX12, STX6, STXBP3, SUGCT, SVOP, SYNC, SYNM, SYNPO2, SYTL2, SYTL5, TAF1A, TAF3, TAF4B, TANC1, TBC1D2B, TCAF1, TCAIM, TCHP, TCIRG1, TCN2, TCP11L1, TCTN1, TEAD3, TEAD4, TEDC2, TEF, TENM4, TENT5A, TEP1, TERT, TEX15, TEX9, TFCP2, TGOLN2, THBS3, THOC6, THSD4, THUMPD2, THYN1, TIFA, TIGAR, TINF2, TK2, TLR3, TM7SF2, TMEM120B, TMEM131, TMEM134, TMEM141, TMEM14A, TMEM177, TMEM184B, TMEM203, TMEM217, TMEM255A, TMEM37, TMEM43, TMEM47, TMEM51, TMEM62, TMEM64, TNFAIP1, TNFRSF14, TNFRSF18, TNK2, TNPO2, TOMM40, TONSL, TOP3A, TP53I13, TPBG, TPD52, TRAK1, TRAM1L1, TRAP1, TRERF1, TRIM11, TRIM2, TRIM35, TRIM6, TRIM7, TRIM8, TRIML2, TRIO, TRIP6, TSEN54, TSHR, TSHZ1, TSLIG3C, TSPAN10, TSPAN11, TSPAN14, TSPAN2, TSPAN31, TSPYL2, TTC23, TTF1, TTI1, TTLL1, TTLL9, TUBA1C, TUBB4B, TUBD1, TUBGCP3, TULP4, TWNK, TYMS, TYRO3, UBAC1, UBL3, UGT8, UPF3B, UQCC1, USP15, USP39, UTP20, VAMP8, VASP, VOPP1, VPS36, VPS37B, VRK1, VSIR, WDR26, WDR35, WDR36, WDR4, WDR46, WDR5, WDR59, WDR91, WRAP53, WSB1, XKR8, XPR1, XRCC1, YBX3, YEATS2, YEATS4, YIPF3, YWHAH, ZBTB2, ZBTB42, ZC3HAV1, ZDHHC9, ZER1, ZFAND1, ZFAND2A, ZFP36L2, ZFP90, ZFYVE21, ZGRF1, ZNF251, ZNF365, ZNF436, ZNF473, ZNF511, ZNF639, ZNF667, ZNF688, ZNF746, ZWINT
Column: 41388_2019_706_MOESM10_ESM.xlsx-Tabelle1-Human_Ensembl_Gene_ID
Caption: the other species. A total set of 1010 genes passed these criteria (Supplementary Table **S7**)  Supplementary Table S7

Genes (1003): AAAS, ABCA1, ABCA12, ABCB6, ABCC4, ABCD4, ABCG2, ABHD15, ABHD2, ABLIM1, ABTB2, ACAD8, ACAD9, ACOX3, ACSL1, ACTA2, ACYP2, ADAM23, ADAMTS5, ADAMTSL4, ADGRA2, ADRB3, AFG2A, AFMID, AGA, AGAP1, AGPAT5, AGTPBP1, AGTRAP, AHI1, AK3, ALKBH2, AMPD2, AMPH, AMZ2, ANGPT2, ANK1, ANKRA2, ANKRD1, ANKRD13D, ANKS1B, ANO3, ANXA4, APLP1, APOBEC1, APOBEC3H, APPL1, AQP3, ARAP2, ARFGAP3, ARHGAP23, ARHGAP24, ARHGAP35, ARHGAP42, ARHGEF19, ARL13B, ARL6IP1, ARLN, ARMCX3, ARRB1, ARRDC4, ARSA, ASAP3, ASCC3, ASCL2, ASPN, ASTN2, ATG9B, ATP13A2, ATP6AP2, ATXN3, AZIN2, B4GALNT1, B4GALT6, BACE1, BAK1, BBS12, BBS9, BCDIN3D, BCL10, BCL2L12, BCL3, BCLAF3, BET1L, BHLHE40, BLVRB, BMAL2, BOP1, BRIX1, BRMS1L, BSCL2, BUD13, C19orf12, C1orf174, C4orf46, C5orf34, CA12, CA5B, CABYR, CAD, CALHM2, CAPN1, CARHSP1, CARS2, CASK, CASP3, CAVIN2, CBARP, CBR3, CBY1, CCBE1, CCDC102A, CCDC12, CCDC138, CCDC150, CCDC50, CCDC77, CCDC85C, CCDC86, CCDC88A, CCDC90B, CCHCR1, CCN2, CCN5, CCND1, CCNF, CCNG2, CCNK, CCNY, CCP110, CCT5, CD151, CD320, CD80, CDA, CDC14B, CDC25A, CDC27, CDC37L1, CDC42EP3, CDC42SE1, CDC50A, CDCA4, CDCP1, CDH10, CDK18, CDKN2C, CEL, CELF5, CEMIP2, CENPM, CENPT, CENPV, CEP126, CEP295, CEP68, CEP85L, CFAP119, CFAP251, CGREF1, CHCHD5, CHEK2, CHN1, CHRAC1, CHRNA5, CHST2, CITED2, CKAP2, CKLF, CKS1B, CLCA2, CLDN1, CLN6, CLP1, CLPB, CLSTN3, CMBL, CMC2, CMSS1, CNBD2, CNOT6, CNTRL, COL3A1, COL4A5, COLGALT1, COMMD3, COQ2, COQ8A, CPE, CPNE2, CPNE3, CPPED1, CPT1C, CPZ, CREBRF, CRISPLD2, CST3, CTC1, CTNNAL1, CUL7, CWF19L1, CYB561A3, CYGB, CYP27A1, CYP2U1, CYP4F3, CYRIA, CYYR1, DACT1, DALRD3, DAXX, DBP, DCBLD1, DCK, DCLK1, DCLRE1A, DCLRE1B, DCP1B, DDB2, DDIAS, DDIT4L, DDX39A, DDX56, DEF6, DENND4A, DFFB, DHRS3, DIS3L, DLL1, DNA2, DNAI3, DNAJB1, DNAJC21, DNAJC9, DORIP1, DPYD, DPYSL4, DQX1, DRC9, DSE, DUSP11, DUSP15, DUSP22, E2F1, E2F7, EBI3, EEIG1, EEIG2, EFNA5, EFS, EHBP1, EHD4, EIF2AK4, EIF2B3, EIF4EBP1, ELF3, EMD, EML2, ENG, ENO2, EPAS1, EPHA4, EPHB3, EPHB4, EPM2AIP1, ERO1B, ESYT2, EXOC2, EXOC3L4, EXOC4, EXOSC9, EXPH5, F8, FAABTP, FADS1, FADS3, FAF1, FAH, FAM110A, FAM124A, FAM13A, FAM13C, FAM161A, FAM20C, FAM216A, FAM53B, FANCC, FANCE, FANCG, FBN2, FBXL20, FBXO22, FBXO32, FBXO34, FBXO44, FBXW9, FCHO2, FGFBP3, FHIP1B, FHL2, FKBPL, FLRT2, FLT4, FLYWCH1, FNDC10, FNDC4, FOXO3, FOXO4, FOXRED2, FRMD4A, FRRS1, FSCN1, FTSJ1, FXYD3, GABPB1, GADD45A, GAL, GALNT11, GALNT5, GAMT, GAREM1, GART, GBE1, GCC2, GCDH, GEMIN4, GFER, GGH, GINS3, GJB3, GLIPR2, GLRX5, GM2A, GNAL, GNB1L, GPAT3, GPCPD1, GPD1L, GPN3, GPR155, GPR19, GPSM2, GPX8, GRAMD2B, GRIA3, GRIN2C, GSDME, GSN, GTF2B, GTF3A, GTF3C1, GTPBP3, GTSE1, GUF1, GUSB, H1-4, H2AJ, H4C4, HACD2, HAUS2, HAUS8, HEY2, HHAT, HHEX, HIPK3, HIRIP3, HLTF, HMG20B, HMGB3, HMGCLL1, HNRNPA0, HNRNPF, HOATZ, HOMER3, HPCAL1, HPRT1, HS1BP3, HSD17B11, HSD17B7, HSPA1A, HSPA4L, HYAL1, ICMT, ID1, ID3, IER3, IFFO1, IFI35, IFT20, IFT27, IGF1R, IGFBP4, IGFBP7, IGSF9B, IKBKE, IL13RA1, IL15, IL1RN, IL4R, INF2, ING4, INPP5D, IRF1, ISCU, ISG15, ITGA2B, ITGB4, ITIH5, ITM2A, ITPKA, JADE1, JAG1, JAG2, JCAD, JMY, JPH2, JPH3, KAT2B, KBTBD11, KCNJ15, KCNJ4, KCNK6, KCNS3, KDM4B, KHSRP, KIAA1671, KIF13A, KIF15, KIF18B, KIF26A, KIFC3, KITLG, KLHDC1, KLHDC2, KLHDC4, KLHL22, KLHL24, KLHL26, KLHL42, KLHL7, KLHL8, KRT15, KRT17, KYAT1, L3HYPDH, LAMP3, LANCL1, LCLAT1, LDHB, LDLRAP1, LGALS8, LGR4, LIMA1, LIMCH1, LIN52, LMNA, LPIN1, LRATD2, LRCH2, LRP1, LRRC3, LRRC45, LRRC57, LRRCC1, LSM5, LTBP3, LURAP1L, LYNX1, LZIC, MAB21L3, MAF, MAGEH1, MAK16, MAMDC4, MAN1A1, MANBA, MAOA, MAP3K6, MAP3K9, MAPK11, MAPK9, MAPKAPK3, MARCHF8, MATN4, MAZ, MBNL2, MCAM, MCC, MCEE, MCM7, MCUB, MCUR1, MDFIC, MED30, MEST, METTL4, METTL6, METTL8, MEX3B, MGMT, MICAL1, MIIP, MINDY3, MIX23, MLEC, MLKL, MMD, MND1, MON2, MORC4, MOSPD1, MPP7, MR1, MRAS, MRPL49, MRPS2, MRPS34, MRTO4, MSH2, MSH6, MSRB1, MTARC1, MTARC2, MTERF3, MTFP1, MTHFD1, MTURN, MYBL1, MYO19, MYO6, NAA40, NADSYN1, NARS2, NAT9, NAV2, NDRG1, NDUFAF8, NEDD1, NEDD9, NEK3, NES, NET1, NETO2, NEU1, NEXMIF, NFATC4, NFYB, NICN1, NIF3L1, NIFK, NIPAL1, NIPAL3, NLN, NLRC5, NLRX1, NME4, NMU, NOC3L, NOL9, NOP16, NOPCHAP1, NOTCH3, NPTX1, NR2C2AP, NRARP, NRP1, NRP2, NRXN3, NSG1, NSMAF, NSUN7, NT5DC1, NTHL1, NTPCR, NUAK1, NUCKS1, NUDCD2, NUFIP1, NUP43, NUPR1, NYNRIN, OBSL1, ODF2, OPTN, ORAI2, ORC3, OSBPL10, OSBPL3, OSBPL6, OSR1, OXNAD1, P2RX6, P4HA2, PABIR2, PADI4, PAFAH2, PAG1, PAK1IP1, PANK1, PANX1, PAPPA, PAQR4, PAQR7, PARP14, PASK, PCBP4, PCGF6, PCMTD1, PCMTD2, PCSK6, PDE4C, PDE5A, PDRG1, PDXK, PER3, PEX1, PFN2, PGAM5, PGAP1, PHLDB3, PHPT1, PHYH, PI4K2A, PIERCE1, PIGK, PIK3IP1, PITPNM2, PKN3, PLA2G15, PLAT, PLCD1, PLCL2, PLEK2, PLEKHA1, PLEKHA7, PLEKHF1, PLEKHM1, PLK3, PLOD2, PLPBP, PLPP1, PLXDC2, PLXNB3, PM20D1, PMM1, PNPO, PNPT1, PODNL1, POGLUT3, POLE3, POLH, POLK, POLR1E, POLR3K, POLRMT, POMGNT2, POMT2, POP7, PORCN, PPARD, PPFIBP1, PPIL3, PPM1J, PPP1R14A, PPP1R35, PPP1R36, PPP2R2C, PPP2R5B, PPP2R5D, PPP4R3A, PPP5C, PRDM1, PREPL, PRICKLE2, PRKAA2, PRKAB1, PRKAB2, PRKDC, PRKX, PRPF4, PRPS2, PRPSAP2, PRRG1, PSMB8, PSRC1, PSTPIP2, PTAFR, PTBP1, PTBP3, PTK2, PTP4A2, PTP4A3, PTPDC1, PTPN14, PTPRB, PYGL, QPCTL, RAB15, RAB27A, RAB33B, RAB42, RABGGTA, RAD1, RAD51C, RAD51D, RAD9A, RALGAPB, RAP2A, RASAL1, RASGRP1, RASSF1, RASSF2, RASSF4, RB1, RBBP8, RBM41, RBM43, RDH10, RDM1, RETREG1, RFC3, RFK, RFX5, RGL1, RGS20, RHBDF1, RHBDL2, RHBDL3, RHNO1, RHOC, RIGI, RIOK3, RMI1, RNASEH2A, RND3, RNF138, RNF169, RNF181, RNF19B, RNF2, RNF41, ROBO3, RP2, RPRM, RPUSD2, RRM2, RRM2B, RRP36, RSRP1, RTKN, RTKN2, RTL5, RTN4IP1, RXYLT1, S100A6, SACK1D, SACS, SAMD12, SAT2, SAXO6, SBSN, SC5D, SCAP, SCARB2, SCMH1, SCN1B, SDHAF1, SDSL, SEC14L5, SEC22C, SEMA3B, SERPINB5, SESN1, SESN3, SFMBT1, SGSM2, SGTB, SH2B2, SH2D3C, SH3BGRL2, SH3BGRL3, SH3RF2, SH3YL1, SHC4, SHFL, SIAE, SKIC8, SLC10A3, SLC12A8, SLC19A2, SLC25A15, SLC25A19, SLC25A40, SLC25A45, SLC27A3, SLC2A9, SLC30A1, SLC35F2, SLC37A2, SLC39A14, SLC44A5, SLC46A3, SLC5A6, SLC66A3, SLC7A6, SLC7A8, SMPD4, SMTN, SNAI2, SNAI3, SNCG, SNN, SNRNP40, SNRPD1, SNX16, SOCS4, SORD, SP4, SP6, SPATA18, SPATA7, SPATS2L, SPC25, SPECC1, SPR, SPTSSA, SRGAP3, SRPX, SRR, SS18L2, SSBP3, SSX2IP, ST3GAL4, ST6GALNAC4, STARD4, STAT2, STAT3, STAU2, STEAP2, STING1, STK36, STOM, STX12, STX6, STXBP3, SUGCT, SVOP, SYNC, SYNM, SYNPO2, SYTL2, SYTL5, TAF1A, TAF3, TAF4B, TANC1, TBC1D2B, TCAF1, TCAIM, TCHP, TCIRG1, TCN2, TCP11L1, TCTN1, TEAD3, TEAD4, TEDC2, TEF, TENM4, TENT5A, TEP1, TERT, TEX15, TEX9, TFCP2, TGOLN2, THBS3, THOC6, THSD4, THUMPD2, THYN1, TIFA, TIGAR, TINF2, TK2, TLR3, TM7SF2, TMEM120B, TMEM131, TMEM134, TMEM141, TMEM14A, TMEM177, TMEM184B, TMEM203, TMEM217, TMEM255A, TMEM37, TMEM43, TMEM47, TMEM51, TMEM62, TMEM64, TNFAIP1, TNFRSF14, TNFRSF18, TNK2, TNPO2, TOMM40, TONSL, TOP3A, TP53I13, TPBG, TPD52, TRAK1, TRAM1L1, TRAP1, TRERF1, TRIM11, TRIM2, TRIM35, TRIM6, TRIM7, TRIM8, TRIML2, TRIO, TRIP6, TSEN54, TSHR, TSHZ1, TSLIG3C, TSPAN10, TSPAN11, TSPAN14, TSPAN2, TSPAN31, TSPYL2, TTC23, TTF1, TTI1, TTLL1, TTLL9, TUBA1C, TUBB4B, TUBD1, TUBGCP3, TULP4, TYMS, TYRO3, UBAC1, UBL3, UGT8, UPF3B, UQCC1, USP15, USP39, UTP20, VAMP8, VASP, VOPP1, VPS36, VPS37B, VRK1, VSIR, WDR26, WDR35, WDR36, WDR4, WDR46, WDR5, WDR59, WDR91, WRAP53, WSB1, XKR8, XPR1, XRCC1, YBX3, YEATS2, YEATS4, YIPF3, YWHAH, ZBTB2, ZBTB42, ZC3HAV1, ZDHHC9, ZER1, ZFAND1, ZFAND2A, ZFP36L2, ZFP90, ZFYVE21, ZGRF1, ZNF251, ZNF365, ZNF436, ZNF473, ZNF511, ZNF639, ZNF667, ZNF688, ZNF746, ZWINT
Column: 41388_2019_706_MOESM10_ESM.xlsx-Tabelle1-Human_Gene_Name
Caption: the other species. A total set of 1010 genes passed these criteria (Supplementary Table **S7**)  Supplementary Table S7

Paper: PMC6755996
